Gene lists read by software from the paper's tables and supplementary files (Rummagene). Names were converted to human gene symbols, whatever the organism studied; row order is not kept.

Genes (1099): HYAL2, NELL2, VIL1, PLEKHH2, SEMA3F, KLHL20, CACNA1E, RAB13, THY1, LINGO1, TNR, THRA, BHLHE41, STYK1, SERPINF1, NLGN4X, EDA, KCNH1, CYP7B1, ABCA7, ATP2B1, MX1, ISCA1, TPGS1, GTF2H1, CYP7A1, CCR6, NCF1, IL4R, SCAMP1, MORF4L2, ESR2, TLX3, GNGT2, UNC93B1, EGFR, CXCL9, RANBP2, BMF, SLC26A1, URAD, INCA1, DAPK3, MAX, SLC22A16, DAND5, SPG7, PI4K2B, SMAD6, SNF8, ADAMTS1, VCAM1, NNT, CDC42EP3, ABCB1, USP28, NDNF, GCNT2, UTP18, RBM24, TMED2, GMFG, NPM2, ACVRL1, ITGB6, POSTN, ZNF638, CITED4, CLIC2, DHPS, NETO2, RELA, NKD1, PIK3CB, PARP16, BSG, ANXA7, TGFB1, ADCY1, GPR27, TP53INP1, SFRP1, JUN, POLR3K, CHRNG, DIABLO, TCP1, CHD7, FAM3C, RAB17, CYBA, CREB3L3, DDX60, KCNJ8, NKX2-3, HTR5A, NTRK3, SDC4, NOX4, HSPA1A, IPPK, PHPT1, GFRA1, PLCH1, BUB1B, SLC30A10, KCNG1, CACNG4, CACNB1, HIF1A, RACK1, SPATA6, ATP6AP1, FURIN, DHX16, CD1B, SSTR5, WFDC6, GPM6A, CSNK2A2, CERS1, HNF4G, NUDT15, PIGY, MCAM, RIMS3, TLR9, PSMA1, MMD2, PLEK2, MTG2, CCL13, INS, ADA, MMP8, FZD6, PSMA6, DEFB126, ACTR10, SIAH2, DAB2, SLC24A3, APOC1, PRDX1, FGF18, BDH2, AGT, MYF5, CCR1, ITPR3, SKI, NBR1, PRMT5, CDC26, PLBD1, HRAS, DTD1, RAP2B, MYL2, HOXC10, FSCN2, SERPINA11, AP3S1, KCTD15, MAP3K2, CYC1, TAMM41, NLGN1, TMSB4X, GOT2, MLST8, CLASP1, HDAC2, ALDH1A3, RAP1A, PSMA7, CALCA, IAPP, CDK5RAP3, NOS2, LHX9, SFRP4, RPLP0, PPARD, ACE2, TSPOAP1, ADAMTS3, CNTFR, CNIH2, WDR81, CD80, KRT18, SLC4A3, PARN, AP2M1, SSTR2, SLC10A4, PAXIP1, GULP1, CALY, SIRT1, OR2W1, NLN, BPGM, TDRD12, SPINK2, ITGA3, MLXIPL, NR0B2, PSMC3IP, DCUN1D1, SEMA7A, ABCA12, SFXN1, TYW1B, SCN11A, BIRC7, KCND1, MRPS7, BAP1, SLC1A5, STX12, IL5RA, CDK5, PIWIL2, ALKBH1, IDH3G, TRIB1, STX3, SIAH1, PER2, RRS1, ZFAND6, SLC39A10, SACK1D, PLA2G15, PSMF1, GIPC1, MAPK1, SIN3A, MAL2, LUZP4, ADCYAP1, MEF2C, SPTBN2, AQP1, FLG2, WDR4, CXCL8, PDGFC, LPAR3, MAPK3, CD70, FOXC2, NDEL1, POLR3A, PTPRC, FGR, CAMK2N2, HNRNPA1L2, NUP155, SREBF1, ATP1B2, AMFR, FERMT1, NPPC, FMO3, CASP3, NDUFB9, GMEB1, KCNB2, CALM3, GSX2, SNTG2, INTU, PSMD10, ZPR1, ALKBH5, HTT, GAB1, HAUS4, KCNB1, PLA2G4F, PAQR3, TRIM21, TFDP2, VPS37A, DEFB123, TSSK1B, NDC80, SNAPC5, PAFAH1B1, GBX1, PHF2, ELOVL4, CCL28, ST8SIA2, DUS4L, ANAPC2, LRRC8E, RRAD, ATP5F1A, MDFIC, MED1, CNTN2, CYP1A2, SCIMP, ASPH, JAK2, MYO1D, CUBN, GRIN3A, ZNF253, FBXO22, ERCC6, POLG, EFR3A, PLET1, SP100, EGF, SOCS7, HOXA9, EIF4A3, NUDT7, ANO7, PRKD1, IFIH1, MRPL46, SORD, MEGF8, GJB1, SEC11A, ADRA1D, IL1B, SLC17A2, ACBD6, PDCD4, WNT5A, TOMM40, PYDC2, ACKR3, SRGN, POLR3GL, KAT6A, HLA-F, PLRG1, BMX, RAB14, SPC24, ROBO2, MED6, KCNJ15, TBX2, RBP4, ADAMTS7, APOB, TIMM8B, NLRP1, PRDM12, CHMP1B, RNF138, KCNC1, SLC5A7, TENM4, PTAFR, KSR1, STXBP1, FRK, PGAP2, RNF139, TRPC4, SAV1, CD3D, GJA1, WFS1, GM2A, MYO1G, L2HGDH, CNKSR2, POLE4, GAD2, ICAM1, PSMA2, DNAJC10, PPFIA1, IGF2, PMP22, PSMB1, NDUFA8, FOXA2, IL5, KPNA6, GDF2, ALX1, UCP2, MED27, TBL1XR1, GUCA1A, CYP26B1, STAT5B, ATG9B, LVRN, HLCS, UGCG, METTL22, ENAH, PSMD3, PSME1, CHRM3, BMERB1, MRPS24, JPH3, RAB11B, TRPC7, TIMP2, OPRM1, FUNDC2, CSK, SLC38A9, VTN, HGF, ACACA, USF2, CCL8, RGPD6, NUDT12, FOXB1, EIF2B4, PLCXD3, PFN2, PYGL, ACSL3, OR52I2, MTFMT, GCC2, CENPH, CCND1, ARRB2, TLR10, RETN, IFIT5, SH3YL1, RAD51B, OR52A1, AGRN, HBA2, COMT, BCL2, ACAA2, CLDN8, ATP6V1B2, HEXB, PSME2, HOXA11, SHH, ENSA, SLC45A2, ZFAND2A, NFKBIA, GPC4, TINAG, ABCB11, NUP62, FXN, RPL11, CNDP2, LSM3, ANAPC4, GPER1, DSTYK, RAB32, SLIT1, COL2A1, H4C2, SCD5, CASP9, FLRT2, SYT2, ZNF503, CD7, ZC3HAV1, GPHRA, CTSO, NMNAT1, AMPD1, PSMD6, RHOA, NEDD4L, THBS1, ZDHHC21, PSMB4, WIPF1, LACRT, H4C4, AP4S1, TKFC, ETHE1, FRS3, PELP1, IL3, PLXNC1, STK26, NOG, PACRG, KCNIP1, GDAP1, CNTN4, PFKFB1, MYO3B, UTS2, XRCC2, DNASE1, SLC30A2, HTR2B, MCUB, RNF149, SFTPD, TMEM9B, KLHL10, ATP4A, PKD1L3, PTPN5, SLC9A8, TDRKH, LRRTM3, B4GALT1, GAS2L1, CDK13, PIAS4, PSMD9, STK24, RRN3, H6PD, SLC22A5, CD163L1, TMPRSS13, AVPR1A, VRK3, IFT80, PKP2, TWF2, PLK5, TARDBP, FERMT2, PDK4, ELOC, TRPM5, DYRK2, RAD9A, FDXR, ARFGAP1, GPNMB, SLC4A7, SLC28A1, GCGR, MAP2K5, CPD, SUCLG2, UBE2V1, MAPK8, GPC1, PPARGC1B, CCNB1, AKT1, PTPN6, IER3IP1, OFD1, GRK7, GPI, PAPLN, FLCN, STRA8, CD38, OGG1, OSER1, CHRNA4, TRPM4, RRAGB, TRPS1, ACTN2, PIK3CG, ADRA2B, CLEC7A, SLC10A1, SLC27A1, GLMN, ZW10, UBE2C, CIB2, RAB3GAP2, LRG1, ACER1, BCKDK, MAPKAPK2, SERPINB3, L3MBTL4, C8A, ENO2, MGAT3, DLG1, SPHK1, BTLA, GSK3B, RTEL1, PLA2G6, MTPN, MTFR1, SOX8, SP3, NPBWR1, IL4, NOBOX, RBM15B, SMAD2, PRKCZ, ACAD10, CHL1, CHRFAM7A, RUSC1, TMF1, LAMP5, GRIA3, RBM4, CUL4A, PAX2, HELLS, AGBL3, CDKN1B, BIRC3, LAMTOR2, TBX5, ARPC1A, CHDH, CEP164, TFIP11, APOO, ITPKA, EEF1A2, RORA, PIGX, SLC38A4, OR5H15, CPEB4, ARX, IRX5, TGFB2, OR6B3, DEFB106B, USP8, SPART, SLC4A1, FETUB, FN1, ST3GAL1, CDC42EP2, GPX1, GREM1, STN1, DRD3, ANKK1, FGF4, ICA1, SOX9, A2M, PSMB9, ADRA1A, RAC1, SNRPD1, SLC27A6, CD3G, MYOG, NMRK2, SPI1, TMEM259, CARF, PEMT, MAPK9, VEGFB, GOT1, AGXT2, RPL36, LDLRAP1, RNASE2, CCL3, PCBP1, USP9X, MYH3, CCL5, OR56B4, TMPRSS12, HHIP, ERN1, HSPE1, MTNR1A, NDUFA2, UTP3, PSMD2, ALOXE3, ERBB2, OXTR, EMG1, DUSP22, FRMPD2, CSF3R, HCK, CD9, KRTAP9-6, WIPF3, MAP4, PSAP, PMF1, MTMR6, SRR, NGF, NRCAM, CD8B, MAP2K1, EHD2, FBXO7, NDUFA7, SLC12A7, PDCD10, MRE11, TRIM24, FGF1, CDK4, RPS4Y1, SIRT7, TPPP, MUCL3, EFNA1, IL2RB, CALM1, TIMM9, YAP1, ATIC, PTPRZ1, VIM, EDAR, CYP19A1, USP2, CACNA1G, RPL28, MYH9, MARVELD3, CHRNA9, NFE2L2, PSD3, MAVS, CDKN1A, GNB3, PRKAA1, GNPDA1, ACSS1, PHB2, CTNNBIP1, CHST11, STX4, FLRT3, GABRA5, RAPGEF1, ZMYND11, ZNRF1, NUP160, SLC16A13, PPIL4, ACACB, FGD4, RIPK1, TPR, CD46, PAK1, PAX1, RBL2, GAS6, GDF1, ANKRD1, PKD2, CHST6, POMC, NTS, PLXNA2, AQP9, MAK, USP46, ODAD3, NDC1, DTYMK, NOX1, RPL7, NABP1, CUL4B, VPS4B, IFNW1, CNTNAP2, HDAC6, OSR1, OVOL2, VLDLR, PAX7, MAP3K14, MST1R, ADRB2, MTMR2, VEGFA, CA1, SPON1, ITPKB, S100A12, CDC45, TRIM28, TRAF2, ADIPOQ, RAB9A, RPS6KA2, KDR, DZIP1, STK3, FOLR3, TFAP4, TLR7, SERPINB9, H2BC14, SCRIB, CST2, ATM, DNAAF11, IFNL1, FOXC1, TSC1, CATSPER3, PPP3CB, OPHN1, AFG3L2, FOXP3, BCL10, HSP90AA1, KCNA1, HMBOX1, ATP8A1, PRKCE, MAD2L1, WNT7B, GATA3, MRAS, DISC1, TPD52, TAF7, SLAMF6, IBSP, NOS1, ACADVL, PIAS2, SYNJ1, TMC8, GAR1, NEUROD1, MORF4L1, ADD1, AR, FANCD2, CCL2, LSM6, SLC25A37, STK4, CXCR4, INHA, SESN1, OLIG2, PAQR9, ZP3, KCND2, SEMA3B, CORO1B, WDR82, AP1M2, TBC1D2, C1GALT1C1, SMARCB1, SLC16A1, PINK1, ABCA1, SEMA5A, PEX19, TRPM8, F8, SCGB1A1, SOS1, SLC44A2, PARK7, HTR2C, SHISA9, CSF1, ABHD2, SEH1L, AJUBA, ERCC6L2, SPESP1, EHD3, CCNY, PRDX3, SLC30A8, ABCC10, KPNB1, PRKCA, ERBIN, CPNE3, CEP41, NUP37, GHSR, MDH1, HOXB1, OAS2, CASP1, CALR, LATS1, ACHE, PSMB5, MYLK, ERCC1, RAD51C, WT1, PPP3CA, NLRP12, ANXA5, TCTN1, BRD4, BMP4, SEMA4D, CDC42EP1, FZR1, DDX23, LSM14A, FKBP4, MATR3, NEK2, JAM3, SLX1B, SDC1, COL1A1, KIF25, DYRK1A, FLNA, SLC25A27, HP, ARFIP1, KNG1, ARFGEF2, PHKG1, CENPP, SGMS2, MC4R, RAB28, NANOS2, MRPS18C, SDHC, ANAPC10, PRKN, SLC30A5, CPB2, NCK1, MRPL47, KRTAP10-1, TNFSF14, RIPK2, SYTL5, HES1, KIF5C, RPL26L1, HMGCS2, HMOX1, ARPC5, TOP2A, MAP3K13, ADAM17, CD24, MACROH2A1, AAK1, TSPYL4, ZNHIT3, FZD3, FN3K, INSR, INPP1, POLR2G, NFYA, PRPF39, DCPS, MEF2A, CNOT6L, IL27RA, TACR1, PTGDR, APP, FAM9B, ASF1B, VPS72, NOTCH4, P2RX7, AZU1, ATP6V1G1, FGD2, NOS3, KLRC4-KLRK1, UBE2K, MSH2, STON2, CUL7, CEP192, ERMN, POLR1H, WNT9B, SPRY1, PLEKHG5, ZNF281, GCLC, VPS33B, FKBP1A, NME8, QPCT, CAMK1D, CDC73, PTEN, GALNT16, DKK2, NTRK1, AKT1S1, ICAM3, CHMP5, NF1, RERG, RALGAPB, SDHAF2, FGG, FGFR1, PTK7, RAB11A, LIPE, QSOX1, LSM2, FNDC3A, CPS1, EPB41, MBTPS1, EPS8, NDUFB2, PPARA, DCX, RICTOR, EP300, OR4C46, RPL15, INPP5J, ALDH1A2, UBA52, MAP6, NRF1, NKTR, PSMC1, ATP6V1B1, HP1BP3, CAV1, ADCY9, RAPGEF3, NAA38, CD86, PRKCD, KLHL41, MYOM1, CALCRL, GRK1, RANGAP1, FBP2, FBXW11, ID1, MPHOSPH10, DEFA3, PSMC3, PDPR, ZDHHC20, CALM2, PSMA8, IL18, CNTLN, TLR2, GLP1R, IGF2BP2, PKN2, ARRB1, LRRK2, SOCS1, ERCC4, VAV3, KAT2A, PKNOX1, COPG2, TRAF6, CSPG4, HSD11B2
Column: pone.0200003.s006.txt--Unnamed_134

Genes (1086): FOXO3, SEMA6D, PYCARD, NSMCE2, SLC22A9, SPP2, KIF5C, PAPPA2, NPR2, CD276, SHROOM2, CRTAC1, STAG3, TPI1, RAP2C, MYL6B, MUL1, DSC3, TNFRSF4, ZNF91, PLA2G2F, TLE5, TAS2R43, POFUT4, MMGT1, KIF20B, CEBPB, KCNMA1, TMEM161A, SH3BP5L, MICU2, CYP4F2, SMAD7, INPP5K, IL2RA, PSMD13, ZYX, FMOD, SEMA4C, CLK2, DAO, ALDH1A3, SCGB1A1, JAK1, SELENON, SMAD2, DUSP26, QSOX1, MED24, H3C2, MYLK2, COL3A1, RPS15, SLC25A1, PDE3A, SOAT1, TRPM4, KDM8, FXYD4, DAB2, CD226, CAV1, IFNA17, RBX1, TP63, PTEN, HLTF, PIAS4, VHL, TNFAIP1, NOD1, DMD, PRR9, KCNJ6, NUP155, HSPA8, PPM1N, CYBRD1, CRTAM, PTK2B, SLC10A6, PSMD2, MAGOH, NVL, NSMF, FRS2, SMPD2, PTGER4, FSTL3, MCEE, NDUFA5, CD300E, FGF21, LGALS1, ATP6V0C, LPCAT3, CTNNA1, KRT222, CDK5RAP2, ERBB2, ARFRP1, SEMA4A, CCL8, WARS1, MTTP, GNG8, TTYH1, SLC2A4, NEDD4, HDAC5, RELN, CSF2, ARTN, ERBB4, RPL27, TNFSF8, RPS2, ARL8A, WASF2, CTSB, ID3, SLC1A4, CNGA3, PDK2, THBS1, VCL, RNF4, PDGFB, ALCAM, ATP6V1F, CTSG, VEGFB, CACNA2D2, KLK12, TUBGCP4, SLX4, CD320, RPL32, PRKCD, IPO5, PSMC5, PRKAG1, NOG, ST3GAL2, TET2, FGD2, CSNK1G2, ATP6AP1, SEMG2, CASP9, COX11, TICAM1, APOC1, RFK, ZNF683, PTPN6, AP2S1, HOOK3, ESD, ABCD4, DACT1, CYP11B1, RPL7A, SYT12, RGS19, YBX2, EPHA2, NEUROG3, TNFSF11, IRS4, POU4F2, ALOX12, CERKL, HNMT, SAMTOR, FBXO31, SCAF11, EXO1, JCAD, MBOAT7, HJV, RANGAP1, HIF1A, CNKSR3, CHCHD10, BCL2L11, HEY1, KRTAP15-1, ITGA3, COL18A1, BAX, ELOB, PTPRU, ARNT, CHRNA3, PML, CEP85, RAN, TNFRSF12A, PYGO2, SPDYE6, PRMT5, SPPL3, EIF2B5, CDK5RAP3, APBA1, MALT1, RGR, UCN3, INPP5A, SLC38A2, OGT, KCNJ11, RARS2, MSRB1, ADAMTS13, FBXO5, PTGER3, BNIP3L, ARL17B, GAS6, SFN, IRS2, SARM1, NRK, AKAP12, AP2A1, MMP2, SP1, VASP, KPNA2, MAPK8, CTDSP1, IL6ST, CSE1L, POM121C, CACNB4, BMP2, SLC6A14, PIK3R1, LOXL1, TMEM120A, TOPORS, LIMS2, DLG1, SIRT1, DIO2, BRAF, P2RY6, HTR2A, BAD, PTPN2, GUCA2A, LSM14A, ARPC5L, SORBS2, TRIB1, TSPO, POU4F3, MCOLN1, POLD1, KIF14, H3C14, MYB, RAB27B, GABRA2, CLTC, LIN28A, ATP6V1G3, MSTN, NDUFAF2, TYR, AURKA, ANAPC16, SPRN, CDH17, TLR8, HERC5, HJURP, SMURF1, NEK10, TPM1, PCSK1N, UBAC2, RHOA, CENPE, SHH, CAPN15, RAB2A, RNF168, GK5, GPER1, PPP2R1A, CYP4V2, PPP3R1, UFL1, CCL5, CTNNB1, RPLP1, RRAGC, LPIN1, RNASEH2B, SMPD3, SLC60A2, RAB17, HIPK2, GNA11, SLC22A24, STK39, PSMC2, H4C1, TF, F2R, RAPGEF1, OTULIN, PLA2G4F, FYB1, MC3R, LMX1A, WNT9B, TP53, NSD2, CCL14, KIF2A, ARL6, ENPP3, PRKD2, ACSL4, MET, DEFB115, NECTIN1, PCDHGA9, RAP1GAP, USP29, SIRT7, DPP6, HACD2, PRTFDC1, BRSK1, ELAPOR1, KCNK7, WNT16, CCL3L1, CPSF7, PGM2L1, BBS7, GPAM, DNMT3B, IFT70A, IL12A, COQ3, ANXA2, MAPK9, PRDX3, XBP1, PAFAH1B1, ARRB1, FZD1, LHX4, CYBB, PTPRJ, TTN, FGF22, NKX3-1, CDKN2A, CCSER2, HHEX, HBD, KCNJ4, LIPC, PRSS23, NKX2-8, CNOT1, GALR3, SLC6A4, DCDC2, ZC3H12D, ALDH7A1, SF3A2, LPCAT1, MBP, GNG3, ING5, ASTN1, ROBO1, NR1H4, INPP5F, PHB2, HOXB13, GNAO1, EED, F8, TUB, GABRG1, ATP8A2, SLC25A13, PPM1F, SRC, TTC19, LMCD1, NMUR2, CLEC7A, SLC20A1, NELFA, RIGI, MSLN, SYNDIG1, TRAPPC6B, GSK3B, TBC1D7, CD300A, ANP32A, NFATC2, KREMEN2, SEMA5A, NDUFA8, SLC5A5, THOC5, CXCL8, H2BC12L, TSN, MYSM1, KCNH4, CUL3, XCL2, NKX2-1, WASL, OPN1MW, LRP6, KIF20A, SMAD3, DLC1, CHRNA6, SYTL5, CBR4, KLRC4-KLRK1, ACTRT1, AAAS, SLC16A6, PNCK, EXO5, OLFM1, OBSCN, WIPF3, HLA-G, SLC3A1, RHOF, RPL6, PRKG1, WFDC1, FGFR4, CHD3, PSMD4, ZFP91, SLC4A1, MAPK1, SOCS4, NLRP6, GPR68, SFI1, CCN2, NDUFB3, KCNK15, AMOT, IL17RB, ATP6V1B1, HCRT, KLF2, ARID4A, CRKL, IGFBP1, NDC1, PKD1, KCTD17, ALPL, TSC2, CSF1, MEOX2, RDH10, HSPA5, FLNA, BRS3, JAG1, ASAP3, PSMB4, COL11A1, CARD9, CAD, NEDD9, DDX55, PKDCC, POLR2H, AMPD2, TC2N, SMAD1, MAN2A1, EGR1, SOCS1, SLC1A3, NDUFS3, ADRB2, MTNR1A, SRF, TBCK, CREBBP, ANKZF1, MYLK3, CIB2, SYT16, RNF152, KLF4, NUP93, APOBEC3C, ATP7B, FHIT, ADH7, SLC25A17, DPPA3, GRM3, EMX2, HLCS, KNG1, PSRC1, KCNC2, JUP, HOXA7, SFPQ, FUZ, VCP, TJP2, PRKCA, TRAF6, ZDHHC17, TFAP2A, BACE1, COQ5, GSTM3, CORO1A, CRP, SMC1B, H3C8, SHOX2, GP1BA, ESS2, PKM, B3GALT1, GATAD1, KCND3, CTDSPL, PRCP, BCL2, TIAM2, ARIH2, AP3S2, WASHC1, RPS27A, DISC1, FEZF2, RBCK1, SNX27, ACTR5, AKR1C1, DMRTA1, FAR2, LTBR, CORO1C, CDK1, COX4I1, COBL, APOBEC1, IL24, MRE11, TJP3, SHKBP1, HRAS, NR5A1, SART1, TPD52L1, GNAZ, STK10, PIBF1, C2orf15, TSC1, SRI, CAPZA3, GNRHR, STUB1, APOE, CCR7, HSP90AB1, PIM1, FERMT3, UBB, SLC3A2, DPYS, OR1E2, HTR4, BSX, SERINC2, AGR2, HCN3, FBXL5, CASP10, OTUD7A, ADRA2A, OR4E1, FGF13, RAG1, PSMC4, MFAP4, DAG1, EMD, H3C10, TRIM72, GAA, SIX4, RBM26, GSN, MRPL11, PNP, CASP8, PKN2, PLAC1, SRSF9, DCC, SMAD4, TLK2, ATP6V1E1, ARG1, TMBIM6, DNA2, CDC26, FZD10, SLC16A8, HBE1, ADAM8, CLSPN, ULK4, TBL1X, H4C6, HERPUD2, CNFN, GHR, PIK3R6, GSTM4, OR6K2, ZBED3, LETMD1, EPB42, ME1, ATG5, EGFR, ACOT13, CXCR4, NMU, ZNF85, MGARP, SWI5, MASP1, CHRM4, MTNR1B, KCNMB4, PLCD4, ALOX15, TNK1, RAB11FIP5, NPY1R, AKR1E2, ADAM15, WNT5A, OPRM1, GJD3, H2AC4, LMNA, PTPRD, MCU, CRIPTO, CHRM1, HMGB2, ALG13, QPCTL, MYO5B, TAS2R41, PDGFRB, AIM2, GNG4, RPL14, REST, CSK, RPL28, POU5F1, RENBP, GATA2, IL20RB, VIM, CNOT9, KCNK3, RPS9, DFFB, TXN2, SALL2, TRIM13, BNIP1, SETX, MYORG, GATA4, LHX6, FNBP1L, EPS15, CAV3, DPEP1, SLC45A1, YIPF1, ADIPOQ, SEMA3E, NUP58, HTR2C, FBF1, H2AZ2, HAUS2, MAPK7, WFDC10B, NEUROD2, SUMF1, ZXDA, GOT2, CCL3, APP, MAP1B, GALR2, PSMD5, CENPK, PTPN1, PHETA2, DBH, TBC1D8, GLI2, FGF19, DDHD2, MAP3K7, MGAT4C, NES, ITGB1BP1, PDHX, CPNE7, TOM1L1, RAB14, PPFIA2, SLC34A1, MITF, BRD7, LINGO4, NR4A3, PAX6, PPP3CA, CADPS2, CARM1, EIF4E2, SLC6A3, GPX1, TBPL1, GNG13, GPRC5A, TNF, MOSPD3, AGXT2, MCL1, RAC3, OR51E1, IL12RB2, NR4A1, SETD1A, DUSP1, NSMCE1, MYH3, PIGN, DLL1, RB1, FASN, RAB13, DPPA4, TRRAP, RUSC1, DNASE1L2, HACL2, FMR1, CARD10, PARP1, TRIM25, GAPDHS, GABRA6, ITPR1, IDO1, CHRNA5, VPS16, TCF7L2, SYP, KIF18B, VAMP7, CLIC2, POU4F1, PSG4, RAD21, UNC13A, SMO, SLC26A9, LCE3B, GDF6, PTAFR, FXYD1, NECTIN3, DECR1, NF2, DNTTIP1, ABCG8, CCL2, CRISP1, EVI2B, FBXW8, VAV2, KIT, PSMD3, RIDA, AKR1C3, DOCK8, BST2, BRIX1, COL25A1, PPP1CC, PDE3B, PNPLA8, PHKG2, ACACB, ROBO3, AQP1, HEPACAM2, POLR3K, TYMP, FOS, ETFDH, BBS4, TMEM64, FARS2, PKD2, MFAP3L, FOXL2, MTDH, NRXN3, GRM6, TPCN2, CYP27B1, SLC26A7, PLK3, CALR, PPP2R2B, GRIN2B, TIGAR, MRPL18, ELL3, DUSP23, ABHD3, ATP5F1C, SYK, MKS1, RAD52, PROX1, EPO, H2BC1, IGLL5, MPP1, TNKS2, OR1L4, PDCD6IP, NOTCH1, GPR149, STIMATE, CFD, PLXNB1, CACNB3, PELI2, RPS6KA1, SMARCA4, MNAT1, SPAG9, ERCC2, NFIB, CIB1, LYN, SPHK1, CLEC5A, KRAS, GPD2, CLIC5, ADGRL1, ANAPC10, IFNG, MRPL58, GGN, TERF2IP, PLA2G4C, RARA, UXT, DEFB105B, PALB2, BAIAP2L2, P4HB, GDF15, SERPINA3, SYNCRIP, BATF3, EIF3CL, MRPL52, ATM, GCG, PIRT, CD109, ANOS1, RPUSD2, GATA1, SKP1, LIPG, WNT3A, CCL11, SEMA3G, GRB10, OR2D2, THEM5, WNT2, STOX2, SERPINE1, KCND1, PROS1, NR5A2, CD81, PIP5K1A, GSTM2, PAK2, FGF6, PLEKHB1, CREB3, PCDH15, VAV3, NKAP, ALDH3A1, CLDN9, PLA2G4B, PARK7, RBPJ, NUP188, BMP4, SOST, AIF1, TLR4, STMN3, SORL1, MYBL2, NRCAM, PXK, DAB1, GABBR1, SIVA1, ITCH, C1QBP, PAPLN, FGF14, YWHAZ, LDLRAP1, ISL1, EIF3L, DUSP3, FAM131B, CHST6, HMCN1, EPHB2, POP1, HSD17B2, ARHGAP36, CHTF18, INS, EPOR, NOX3, UBE2B, SERPINA1, NUP133, ERBB3, BPI, PDE5A, FBXO32, HRH1, POLE4, PEX10, CXCL12, KCNH5, MND1, CDH11, ABL2, IL6, DDB1, CCR2, RIPK3, PSEN1, CALN1, TRIOBP, RUVBL1, MTOR, EREG, NTRK1, VGF, H1-8, PLEK, LEF1, CALM2, RPS19, ATP6V1B2, SEC13, HLA-DPA1, SETD2, CHRNB2, SLC1A2, ACVR1B, NKX6-3, RAB8B, ITPKB, CACNA1I, FABP6, SSTR3, FKTN, COL8A2, OR2T1, PSMC6, SUFU, LHCGR, PDE2A, SALL1, RPL19, UBA52, ZNF354A, FYTTD1, CD1D, FBXW7, CLMP, PEX6, SERP1, KIF9, KCNK12, PRKAA2, ICAM1, RPA1, B3GALT4, ASXL1, CD34, SGK1, PEG3, IGLON5, PLCB2, HOXA5, STRA8, MTRFR, WBP2, PRELP, IFNL1, WDR44, PSMD8, CCKBR, TOP2B, FAM110C, DDX6, FBXL2, RPL18, CHTOP, NDEL1, PRKCQ, RAF1, OCLN, OR4C6, SKI, MAPK3, SLC28A1, CYC1, FGF8, NPBWR2, PARD3, PDPK1, IST1, FGB, XPO4
Column: pone.0200003.s006.txt--Unnamed_135

Genes (1092): PKP4, ETV7, PSMC6, KARS1, BRMS1, TNC, MLXIPL, SLC9B2, WNT11, TRIM25, ATP6V1D, BIK, CCRL2, SLC9A4, TLR2, STMN1, GABARAP, GFM2, SLC13A2, PRKG1, TSPY4, HMGB2, ITPR2, P4HTM, MAP3K12, HLA-DQB1, LEMD2, SGIP1, MYOC, NFKBID, WWC1, KPNA3, LEPROT, HLX, TIMELESS, AP2S1, IGFBP5, TBL1Y, TICRR, DPP10, MECP2, NPHP4, COX15, MT1G, FGF18, RBP4, HIGD2A, RANBP3L, CSNK1D, CHMP4B, PARP1, MEST, PRICKLE1, ERCC6, PDE8B, PHKG2, MCCC1, AIP, ATG7, HECTD1, RPL26L1, CD28, YEATS4, HSPA8, IRAK1, ZNF385A, PTGIS, SLC30A1, ALDH1A3, WNT5A, FXYD6, EVPL, UHRF2, MOGAT3, NIPSNAP2, PAF1, HIF1A, CAMK2G, EMD, DNAH7, TMEM100, FARP1, LIMS1, KDM1A, TRIM29, DIXDC1, SV2C, GDF2, MMGT1, AGT, WNT3A, MVK, ABL2, TP53, WFDC10A, SIN3A, ISYNA1, ATP7A, SMAD4, MCM2, SRSF12, NUDT15, KCNA1, NOD1, BUB1, SLC19A2, ADARB2, PTPN1, GATA3, FBXO7, MRPS31, TRIOBP, ACADM, MFGE8, SYS1, HAND2, VEGFA, AFDN, NPR2, OR10A5, MXRA5, SIRT6, PICK1, PTCH1, ANXA13, CXCR3, ATP2B2, CDK12, SOAT1, RAC1, PHF12, ELOVL7, FYN, EEA1, ZP3, SLC4A7, ALOX5AP, MCL1, CNOT1, CRLS1, CLU, FKBP4, APLP2, XPO5, ALB, TCAP, SULT1A3, TEK, RECK, ANG, ITGB7, DIRAS1, HLA-DOA, CENPK, HERC3, ATP5PB, DYNLL1, SERPINF2, ENKUR, GABRB2, NCS1, APAF1, SPOCK2, G6PD, CEP57, SNX12, PRSS54, GATA6, CX3CL1, RNF144B, MOV10L1, PRAMEF11, PTPN22, PTGS2, RUBCN, ATP5F1E, SPART, C1QTNF2, PPP1R26, SLC10A3, PSMC3, RPSA, P2RX5, PNPLA8, ATXN7, DEGS1, CCL4, CX3CR1, TRAF2, MYH6, MAVS, SLC1A5, LIF, WRAP53, PKN1, CWC22, ACVR1, TRIB3, CELSR1, RNASET2, ADNP, TRAF3, UBC, GLI3, BAHD1, PITX1, MRPL45, SERPINE2, CPT2, TIMP1, CDCA8, DLX5, ABCG8, MDH1, PELI3, SPPL2C, NOX5, ARFIP2, THRB, EBF2, APCS, CD274, NOL12, NDUFS4, ARID1A, CARD10, IYD, PRDM4, POSTN, RASD1, HAAO, SLC38A9, RRM1, PAX1, APOBEC3G, FOSB, CFI, ADCYAP1R1, DRD1, NLGN3, ELOA, BTG1, OPN1SW, MMP10, GHSR, PNRC2, HOOK3, SLC6A12, DUSP4, PAXIP1, SOX17, PEX19, RAP1GAP2, TRIM3, APOE, IGLL1, SNX19, NOP2, C1QTNF1, NOTCH1, NRN1, ISL1, TRPV1, SPOCK1, RAP2B, IFNL1, GPR132, MCRIP1, TNFSF18, HMBOX1, NEK2, CLP1, RAD51D, PSMA6, UBA52, PSMD4, SHROOM2, VPS37A, DENND5B, IGF2, SLC22A3, LTF, HMGCS1, PIK3R1, DIS3L2, KCNN3, TOP1, FLRT1, GSR, TBC1D20, RPL8, VDAC1, NCAM1, CDCA2, ALOXE3, PLA2G1B, KATNB1, GLP1R, PSMC5, NDE1, CYTH3, RNF31, ASIC1, DRD4, MAPK1, SPTA1, NR2F2, OR2T7, ESRRA, TRAF6, HLA-DQB2, LRTM1, GTF2F1, ACAT1, MOCS1, CD52, IL7, RAB11A, SYTL3, CACNG8, PAGR1, HSPA6, ATF4, KCNMB4, TARDBP, NCOA4, DYNC2H1, DLG1, SLC7A10, CDKN1C, PSMD5, CCM2, USP22, MEX3C, ITGB1, EPS8L1, INS, COL7A1, YES1, LMNA, GRK2, CNOT8, CBFB, IBTK, TUBG1, DSP, NOG, SMURF1, FCN3, TMED2, SS18L1, PKNOX1, TAF5L, SOX11, SYNE2, TNFAIP8, TIA1, POLR2I, MAP2K6, LRRC24, DNAJA1, CSTF1, TIPE3, EBI3, CYP1B1, TNRC18, FOXC2, RPL13, EPHA3, PCDH19, DDX3X, RAC2, CACNB3, IHH, PLA2G4A, ANAPC16, B2M, SYT9, PHLDA2, OR10A6, KLHL22, AGRN, SIAH1, ATP2C2, CACNA1F, TAOK2, SOX9, SCGB3A2, PDIA3, CENPQ, PPP1R3B, FAS, MACROH2A1, DDIT3, RASGRP4, PTGDS, SKA3, CNIH2, ECSCR, RB1, APOC3, SCNN1G, PANK2, INHBA, NEFH, EXT1, PIK3R5, ZMYM2, CD36, RAB2B, CYBA, TIMM23, FERD3L, OR8K5, LRRK2, IZUMO1, SHH, STAT2, CACNB1, TOMM20, UPF1, FUT3, NR4A1, FKBPL, RAB7A, IFNA10, HTR5A, NODAL, CFL1, ACTL6A, CUL3, GNPNAT1, PDE6B, FZD8, HEXB, MRPS24, RASA3, CAPN8, SLC4A1, SOX15, AGGF1, IP6K2, PCDHAC1, LACRT, RPS8, NTRK1, SCN9A, PSKH2, KIF23, DIAPH2, LATS1, TP63, NDRG4, PSMB3, GDF1, STAMBP, IFNG, EPAS1, PSMD3, AMER1, UBE2D3, AXIN1, CRIM1, IL6, AP3S1, PLCE1, CCL13, GRK5, AMPD3, FHOD3, GP1BB, BBS9, OR2F2, APBB1, LIPC, PRKAR1A, DLL4, LRRC4C, PRKCA, SH2D1A, PSMD9, STAR, GLI1, RAB1A, CSNK2A1, DNMT3B, OPRM1, BCAR1, IL21, STIM1, HOXD3, CD2AP, CD27, ATF3, KCTD10, SCP2, CLCA2, UGT1A7, NDUFB6, KRT75, BNIP3, SYBU, ZBTB1, HAVCR2, RPS4X, MYO5A, KCND3, TEKT2, PFN2, TUFT1, GDF3, SOX4, KCNJ16, BCL11B, BYSL, STK3, TNFSF13B, ELOC, RPS6KA5, LARGE1, PSMD14, SLC13A3, SLC26A5, CDH10, HLA-C, CDC50A, CD46, FGF7, SHC3, HEY1, SUPT5H, GCG, SDCBP, NMBR, CA9, PKLR, MACC1, DOCK7, CASP4, HYOU1, SPG21, ZACN, BRSK1, LIN28B, DLL1, GNB1, SMAD3, WASF1, SETD2, STAP1, SERPIND1, ATP1B1, OR13F1, THBS2, BCL10, ADAMTS7, MRPL28, CD5L, RASSF5, PTEN, SPTY2D1, PLA2G2D, RTN4R, TGFB1, MYC, SERPINA1, TMOD2, CCL21, FREM1, C2CD4A, MCC, KERA, BCL3, RBM11, XBP1, SKP2, MAPT, GAL3ST2, PLOD3, TAOK1, NKX2-6, COLEC12, NUP37, EPB41L5, OR5K4, APOA2, PBX3, BLK, CENPE, TPM1, CLASP1, AK1, GPR161, KLRD1, SMAD6, RPS6KA2, TADA2B, FRG1, UBE2D1, HHEX, KMT2A, STX11, PPP1R12A, PCP4, HLA-G, ABL1, PSMB8, AASDH, SLC1A4, MYL3, IPO5, DNAJC10, MAD2L1, ACADL, AFP, PIGY, SPICE1, KCNG3, SLITRK6, TFAP2B, NTRK3, NUP50, MXI1, PYGO2, TRIM10, USP28, PCCA, DCN, MPV17L2, ETF1, CTC1, FGF4, GCLC, KL, DAP, FNDC5, RAB3B, TGFB2, PANK4, APOC4, VAMP2, SASH3, SIX3, CASP2, EFNA4, GPRIN1, SHOC2, KCNH2, BHLHE41, RAB34, HOXA10, PYY, NHERF1, CAMK2B, FGF16, NEDD9, TBX20, IL2, RPA2, F3, SUCLG2, NRP1, FGF14, MAL, AK8, DDC, INHBE, ABHD12, HLA-DRB1, RGS19, SIRT2, PROS1, DEFB1, ATRN, KIAA1549L, CLTRN, GNG4, FAM13B, TRPC6, MRPL32, INSL3, TUBA4A, BAD, CTSL, GATA1, AHCYL1, PIH1D1, RNPS1, MICU1, TOM1L1, CHD7, SETMAR, CCT4, MYBL2, SORL1, MTERF4, ZBTB4, SNAPIN, OR2H1, CD58, NEB, CYP2J2, AP3M1, PSMD10, PFN3, TAF1C, PTGER1, H3C2, MTOR, TMC2, RAD51C, PAEP, FGF17, STOML2, PSME3, UBE2C, PDPK1, HLA-DRB4, PLXNB3, CTSS, ESRRB, NKX2-1, NECTIN1, ICAM1, SERPINB13, FLNA, GAPDHS, CAMK4, DCPS, KIF9, RAPGEF3, STAT5B, STIL, SCN3B, SORBS2, WNT1, TOR1A, COL24A1, CKM, RPL13A, GLMN, PSMD6, DUSP14, TCF4, MAPK8, GGTA1, SLC6A17, PDE2A, PHETA1, ALS2, PRKAA2, GNG5, NFKBIA, ACTC1, MERTK, IFNA5, CBFA2T3, ITGAV, MRPL40, BMP10, MYO9B, FZD5, RNF144A, RPS29, PERP, SPI1, GPC3, TBC1D5, KCNC1, GREM1, TNFRSF10A, FGF8, DEFB114, ERN1, BTBD9, SAA1, TGFBR2, CDKN2A, HLA-DQA1, BCL2, FBN2, JAGN1, OR6N1, CELSR3, SEMA4F, POLR2D, ATP5ME, STK11IP, GALR2, PID1, CCL7, SENP7, CD3E, FGFR1, NUP85, PSMC2, CFL2, ACACB, NR1D2, MAP1S, PLEK2, DPPA3, CYLD, SERPINF1, PAFAH1B1, TRPC4, TNFRSF10B, MUC16, PHB1, MICAL1, PPIF, PPP6C, SPATA22, UQCR11, LCMT2, CACNB4, KCNF1, IGF2R, NEURL1, ADRA1D, CCNA2, TMPRSS15, E2F8, RPS27, CD151, WASF2, AK3, ANKZF1, NDUFV1, SOSTDC1, RSPH4A, ANXA1, ABCB4, TGM4, SLC22A4, SLC12A6, OCRL, BACH1, WAPL, TRIM38, GPAM, FYB1, TRIM16, ITGB2, KIRREL1, SMPDL3A, ATP2A3, RAG2, ABCG2, PTK7, SLC17A9, GINS2, IRF1, CUX2, CYP39A1, ACSM4, KNCN, SLITRK3, HHIP, RHBDF1, OPHN1, RFC2, ARHGEF1, FASTKD5, HS3ST3B1, AKAP9, MAN2A1, IRF7, OMG, POLR2H, TWIST1, SNAI1, AGTPBP1, STARD3NL, HBA1, SELENON, PTGS1, DENND4C, CISD2, PPP3CB, PPP1R2, UPK3A, PMEPA1, CC2D1B, EDN2, SIX1, USP7, LRRC15, DAD1, ACVRL1, MAPK3, HEY2, PIK3C3, CNTF, DISC1, APP, UBQLN4, TOP2B, ACHE, SPAST, GOLGA2, EHD1, MAP4K4, SPACA3, HDAC6, MRPL10, MGST3, BRIP1, ARPC1B, DUSP6, GM2A, FGF9, TP53INP1, TIAM1, METTL2A, AP1G1, DHODH, NACC2, TDRD1, TLR5, FBXL3, M6PR, LYN, HFE, ORC6, COMMD1, RNASEL, PRAM1, BASP1, KCNAB1, PIDD1, XCL1, PGLYRP1, NR1H4, CCNE1, TYR, MRM1, ATP5F1B, SLC39A3, IFT122, CDC5L, NIPBL, ADAM18, CCNB1, CD247, VPS41, CCNE2, POU3F2, STK11, GLRA3, P2RY1, ANAPC11, CELF2, BCL2L1, NLGN1, CDK5RAP3, BLNK, AREG, C2CD2L, POLM, SPC24, EDNRB, CSF1R, KCNV2, DYRK1A, PRDX3, MUSK, CD4, ALDH5A1, KIF14, ATF2, PAQR3, PTPN23, PRKN, TXNIP, PRDX1, NTRK2, CEP57L1, NDUFB1, GPAT4, CCNO, BCL6, ADRA1B, FASN, DUOX2, OBSCN, HLA-A, GNAI3, SLX1A, ADIPOQ, TDRKH, STXBP5L, BMPR2, DNAJA4, SLU7, PPARG, IGF1, ASZ1, MMS19, PSMB11, BOK, ARPC5, ACE, PFKP, EIF3D, CDK6, PNKP, CAV1, PIK3CA, PTPN20, DNM2, GEN1, ZYG11B, BIRC5, CHMP4C, INHBB, BMP7, H2AC20, GRSF1, ABAT, VAX1, GTPBP4, FTH1, NDNF, KCNS3, PIKFYVE, ODC1, NAT1, CETN2, HSD3B7, PSME2, KCTD13, INPP5E, LAMTOR5, LDHA, CYP7A1, CCL3, PNPLA4, PGM5, NUP93, HCAR1, BRCA2, SRF, FIS1, SPO11, SCAP, CDC42EP3, NANP, PLA2G4D, AQP1, PICALM, XCR1, KAT2A, CLN6, SLC18A1, CLEC4A, PRKDC, MAPK7, PRKCE, DUOX1, CLDN7, MARK2, LMBRD1, RGCC, CNTN2, KCNE2, RPS9, NPC1, PRKAG3, KAT2B, STK4, LAMA4, DUSP7, IRF2, RAB3GAP1, ZC4H2, GNAQ, RET, LEP, CTR9, AQP8, LEO1, OXTR, FBXL20, GPNMB, PCBP2, RACGAP1, ZP1, YWHAB, H3C3, DAB1, BAX
Column: pone.0200003.s006.txt--Unnamed_136

Paper: PMC6049916 (part 49 of 145)
